Paper: PMC5442321
Gene lists read by software from the paper's tables and supplementary files (Rummagene). Names were converted to human gene symbols, whatever the organism studied; row order is not kept.

Column: ncomms15206-s4.xlsx-Supplementary_Data_3-Unnamed_1
Caption: Supplementary Data 3Sequence of primers for qRT-PCR
Genes (19): AXL CCN2 DLL1 DLL3 FLG HES1 HES5 ITGB1 IVL JAG2 KRT1 KRT10 KRT14 KRT5 LRIG1 NEDD4L NRARP RPLP0 TGM1
